Paper: PMC11832799
Source: Rummagene, which extracts columns of genes from supplementary tables. Genes are given as human symbols even where the study used another organism, and not in the table's order.

Column: 10528_2024_10733_MOESM1_ESM.csv--gene
Genes (2312): ARNT, UPB1, EZH2, COQ9, VNN1, ADRA1A, MAP2K5, MAPKAPK3, SLC12A2, CCL5, GSTO2, MCM3AP, IL12A, PKN1, MT-ND6, PRDM7, INS, P4HB, GOT1, CGA, PRMT1, RPL34, PSMB8, KDM4D, MED1, MAPK12, THAP7, PCCB, STC2, SGK1, MARK3, TCL1A, GNL3, GRIN3A, CDC42BPB, PLA2G10, EPHB6, PSTK, SLC24A2, ASPHD1, NOD2, NFS1, CDK5, DBT, HRC, TPO, JADE3, ATG7, SIN3A, PRKCI, MYC, PADI3, RPL23, TTK, WDR82, TPGS1, SYT15, RAF1, SCYL1, HMG20B, BLOC1S1, TPH1, MAOA, IFNA6, GPT, CLK3, TYRP1, ATIC, ARID5A, PSMA7, YES1, SIRT3, FNIP1, TGFA, TET2, SLC38A7, ERO1A, RPL7, PRKDC, ACTL6B, DPY30, PIBF1, FAS, HMGCS2, SDR16C5, RPS19, CHEK2, NFYA, HGF, TGFBR1, ASNSD1, EIF2AK2, NOS2, DMTN, COPRS, SLC7A4, FAH, AMD1, NTMT1, PPIL3, PSMD2, JMJD6, ALDH4A1, ACSM5, HSP90AB1, MORC3, CSF2, SYT12, RPLP0, BAX, DPY19L2, EPHB4, EPHA5, FBXO11, GGNBP2, KDM6A, HAX1, HADH, LOC102724197, CTPS2, KMT5C, ADIPOQ, RANGAP1, SOCS5, SLC19A2, OST4, GLRA2, CLN8, TSG101, SLC4A5, SLC16A12, TRIM6, HSP90AA1, GPD1L, GLYR1, PADI4, RARS1, ULK1, TRPV1, NELFA, GSTK1, CNOT12, CLIC2, MTCP1, APPL1, PSMA4, KICS2, BRD1, OAZ1, MAT2A, FKBP9, ROS1, PAGR1, DPY19L3, ANXA2, CHI3L1, PPM1A, P4HA3, UBE2I, AGT, AHCYL1, ATP5F1A, FBXW7, RAP2C, SENP7, PRDX4, NDUFAF7, SLC45A2, HDAC5, SH3BP4, MAP4K1, NCK1, PADI1, SYT8, KAT8, MMAA, PDPK1, EFEMP1, RPL36, CBS, PLAU, FGF10, CRTAP, ACE2, GALNT4, TTLL3, GSTT4, SKIC8, FKBP8, PRODH2, H1-5, TRRAP, SEC13, MYB, SLC8A1, EPHB3, HINT2, ASMT, MAP3K10, FKBP10, NIT2, SNX6, MT-ND3, AKAP9, RPL38, SLC6A19, GCNT4, NTF3, CPT1C, THBS1, PPIAL4E, ALDH1L2, FAU, SLC1A6, PIPOX, SLC25A15, KMO, CHD5, VPS33B, TAF5L, DDR2, TENM1, SYT5, DUOX2, PDHA2, ADNP, MAPK9, CASTOR1, YARS2, ATP6V0C, BCAT1, FGR, SETD7, PSME3, ARID4A, ATP2B4, VCPKMT, CLK2, GRM7, GREM1, PTPN11, PSMB4, HPX, RPS29, AGBL5, CSNK1G2, PRKCH, SH3GLB1, GLYATL1, APPL2, ROCK1, SLC4A7, AGXT2, CD80, ZDHHC2, IFNW1, RPL17, HDAC9, HAVCR1, PPIH, ATRX, P3H2, RPS9, HIPK3, FOLR3, MARS1, PSPH, FKBP14, PRKCA, OPLAH, ARG1, KMT2A, EP300, SLC25A12, RPS24, CTNS, AASDH, AZIN2, GGACT, H1-4, ARL6IP1, RPL26L1, GAD2, FGFR4, PTK2B, TTLL11, DIP2A, SLC38A6, TYMP, SPRY2, PSMA3, DCLK3, ITGB1, STAP1, PDHA1, ACO2, SETD4, PRKCD, PPIAL4D, AASS, JARID2, PRKACA, IL18, CSNK1E, IARS2, CHDH, SYTL2, RPL6, RIDA, ARL6IP5, TRMT11, SPOCK2, BRD7, PLK2, SLC43A2, ZDHHC1, AGA, CRLF1, GLRB, ARRB2, CTR9, IL12B, KDM4A, AURKB, EZH1, RRAGC, KDM3A, OTC, CSNK1A1L, CALM1, LPCAT3, NTRK1, MSL3B, RPL36AL, RPL13A, SLC6A15, MAP2K4, GCG, KAT7, MUL1, NDUFAF5, DLAT, ATP6V1G3, BHMT, SLC12A1, PRKAG2, TNFRSF1A, SOX4, SESN3, CPNE1, EGFR, SLC36A4, TOP1, OAZ3, ULK2, RGS2, PSMB6, PLEKHN1, UBR1, MLLT3, TOLLIP, CD300A, XK, FNIP2, PTGES2, TTBK2, SCO1, RPL28, ACAA1, RICTOR, LARP1, HBEGF, SLC36A1, GATA2, AGBL4, ABL2, COX6B1, IKBKE, RPL35A, APIP, RPS16, BECN1, OXSR1, RPL10L, FCGR1A, IRF4, TDO2, HACL2, TTLL4, NOS1AP, GSTA4, EEF1AKMT1, AADAT, IFNA14, IDO2, TNKS, SLC5A12, PPIL6, SLC20A2, IFNA21, NAGS, PPM1L, SLC7A8, UHRF2, ALDH1L1, SGF29, PRDM12, GDAP1, SLC1A4, SIRT2, TSHB, LAMTOR5, EPRS1, TAF6, FKBP4, WEE2, TSPO2, VEGFA, NPRL2, PIAS2, FLT3, IARS1, QDPR, ART3, FGFR1, PPID, RAB6A, GPT2, ZDHHC6, CSAD, VRK1, LRP8, PRKCE, RPL8, PCBD1, GCH1, GAMT, RPS3, SLC12A4, SYK, SMAD4, RRM2B, SLC4A2, PFN2, CLEC6A, CNOT9, WBP2, TREM2, SYT6, TAF1L, HCFC1, ERCC3, MBOAT4, SLC46A1, HAAO, EHMT1, INSR, IFNA10, GOT2, ERCC2, WNT3A, ATP6V1A, ACCSL, KMT5A, CBL, RPL23A, GARS1, PTPA, MT-ND4, GSDMC, LATS1, BCAR3, SLC24A3, DDO, SLC38A2, TTLL5, LIPT2, NLRP2B, RPL22L1, CD81, RPS6KA3, PWP1, TAF4, CCNG2, GALNT1, CAMK1G, NAA16, SLC25A22, NTMT2, FUT8, DNMT3B, ETFBKMT, HPGDS, MAST1, CRIPTO, PSMC5, MEAF6, CLIC1, SLC24A4, COX16, CEMIP, GOLGA7, CAMKK2, SPRED2, ASPHD2, NDUFA13, DYRK1B, THY1, SH2D3A, HAT1, ATP6V1E2, GLUD2, CEP41, ABHD12, MAD2L2, KANSL2, PAQR3, ISL1, RPS23, GSTP1, EFNA5, INPP5J, RNF152, KCNJ10, DCAF1, GSTM5, PDCD10, SPI1, SLC7A10, MLXIPL, IZUMO1R, SGK2, AARS2, LDB1, MBOAT2, SUPT3H, SLC16A2, AURKC, AGBL2, NQO1, SLC38A9, CLK4, NAA11, ZMPSTE24, RPL31, FGFR2, PTPN6, NAA50, DALRD3, DDIT4, TLK2, ATP7A, PCBD2, S100A9, BLOC1S6, KRTCAP2, FOLR1, SLC26A7, SLC9A7, QPCTL, TXK, FARS2, ZDHHC20, CARNS1, FKBP3, DBH, GFAP, TRPC4, AUTS2, EGLN1, BMP7, PSMD9, GRK2, MIOS, TM4SF5, SLC9A2, EP400, RPS28, GDAP1L1, TPST2, TNFSF18, NOS3, IMPACT, RPL7A, RPL4, TADA2B, TYK2, GALNT16, USP22, DAP, KYAT3, RPL5, NDNF, LOX, AANAT, CD3E, EPHA2, WDR5B, GJA1, DOHH, GFPT2, MBOAT1, DYRK2, SARS1, OGDH, ACADL, MARK1, CA5A, MCCC1, PBXIP1, SLC43A1, CPT2, CDY2B, DOK7, GSTM4, LIF, POLG, ENOSF1, PPM1B, H1-2, ENPP2, BAG6, EGR1, ALDH9A1, UNC119, GCDH, RPS6KA6, ZBED1, NRP1, BAAT, ITGA5, CD36, LAMTOR3, PSME4, MIF, NOC2L, CPT1A, LANCL1, SKIC3, MGAT2, BAK1, PIK3CA, SAE1, MAPK8, PM20D2, RPS2, ASPNAT, BCL2, PDF, MFSD2A, ALG5, TBK1, ARHGAP11B, PDE4D, DLG4, ROR2, BCOR, SLC4A3, TTL, PTS, HSPA8, MGAT5B, TARS2, BHMT2, LAMTOR2, IFNA13, CWC27, DDC, DMRTC2, EEF2KMT, ACMSD, PSME1, ATR, FKBP15, MAPKAP1, PSMB9, PSMD10, GLYATL3, CNTN1, SLC22A2, ALKAL1, MAP2K3, PRKG2, TRPC5, RPS6KB2, TET3, ABHD12B, TTLL7, IL20, FGFR3, SLC25A44, HPN, NUDT14, HASPIN, EGR2, NME2, GCLC, DPY19L4, LRRC8E, ATAT1, EEFSEC, SLC24A5, CHAC1, EHMT2, RNF113A, ERCC4, HNF4A, SLC26A4, FOXE1, AVPR1A, GAPDH, PTPN2, DNAJC24, RRAGA, CEBPB, IRGM, SETD6, GSTT2, NFE2L2, CSNK2A2, SULT1B1, NTRK2, SENP2, GART, PAX5, GGT7, JAK3, CLSPN, DAD1, VPS25, CKB, PRDM4, GSTA1, RBBP5, HARS2, CKMT1A, STYK1, GLS, TCIRG1, MBTD1, CNTF, MTHFS, LEP, CDY1B, ALDH8A1, SLC26A6, PRKX, SUOX, SYT1, SMG1, ATP13A2, RPL35, METAP1, RASD2, JMJD4, HIF1AN, PARP2, PCGF2, ACAT1, ATP6V0E2, MAP3K12, MAST4, ANTKMT, PSMD3, PIKFYVE, NKTR, AGMAT, CAPRIN2, NAALAD2, GSTO1, RPS11, ATP6V1C1, FOLH1, KAT14, BRD4, PSMB11, MAT1A, RPL10, TOPORS, HTR1B, RPS15, ARRB1, MTR, MKNK2, RET, MAPK14, SLC25A32, PINK1, GPRC5A, BDKRB2, JAK1, LRRK1, PSMC6, NELFE, VARS2, TRIM72, AHCY, IVL, DPM3, SRCAP, STX1A, KPTN, LMTK1, ATG12, SLC32A1, RPL26, NAA20, GCHFR, IL34, IFNK, ATCAY, NCOA1, SLC34A1, RNF212, MRM2, PARP14, PNPLA8, RPS26, NAT8, LOXL1, PHYKPL, PDK4, RPL39, SLC38A3, DIO1, TRH, IFNA4, FYN, SENP3, ALDH6A1, MDH2, AFAP1L2, SLC7A2, SLC38A1, ATP6V1E1, GRIN2D, EEF1E1, AURKA, CLK1, EHD4, CAB39, PLOD1, SNAI2, ASH2L, METAP1D, G6PC2, AMT, IKBKB, MGST1, TSLP, KPNA7, S100A8, SFRP2, PRDX3, PHGDH, HYKK, CD44, TSSK2, LEF1, HOGA1, PNPO, PDP1, RAB3D, GALNT13, MAST3, CLCF1, KARS1, SEPSECS, NOS1, MAGEA2, SLC9A3, LAMTOR4, GRIN2B, ATP6V1B1, SFXN5, CBLC, PTPN4, AKT2, RPL37, PLSCR1, SESN1, RPLP1, ST6GAL1, DDOST, SIRT4, KAT6B, TTLL9, ALK, RPS4Y2, SERINC3, PARP9, TRIM27, PSMA2, CSNK2A1, GATA1, BCR, EPHA4, IFNA7, ATP6V0D2, GSDMD, SDS, LMNA, MDM2, ABI3, MTF2, HPF1, GTF2B, PER2, OCA2, TXN, JADE1, MT-ND5, GPRC5B, GLRX2, TTC36, ASL, SPRED1, ABHD16A, GOLGA7B, PKM, LAMTOR1, LARS1, P3H1, ANXA9, SARDH, SLC25A10, DPYD, SLC12A3, THBS4, H1-3, PSMB7, AGTPBP1, CSNK1G3, BCKDHA, PKD1, ZDHHC19, VPS72, ICMT, GHDC, ACADM, TYR, CTPS1, PSMD4, SCIN, EIF2A, ADH5, P4HA2, TCL1B, PSMC4, EGLN2, ILK, SDSL, PPAT, ASPA, RGS4, MYOD1, UQCRC2, FGF7, PPIAL4H, PBK, ZDHHC17, NR1H4, ATP6V0E1, SEH1L, TXNRD1, SBK1, RPL32, SLC6A11, MGAT1, ZAP70, SLC25A29, SH2D3C, FOXP3, GLS2, RASSF2, SLC38A10, PIWIL2, SYT11, KAT2B, SETDB2, GLUL, INSRR, GGTLC1, PAX8, METAP2, SLC7A7, LARS2, AUH, PRAF2, DDAH2, POGLUT1, EID1, INMT, OSBP, HPD, SFXN1, SLC3A2, ZNF274, WIPI2, PRMT7, SMAD7, RACK1, RPS27A, SMS, SIRT1, TFRC, KMT2C, MUSK, DPH3, NCOA7, ZDHHC21, TSTD1, AREG, ETFA, FKBP1A, ABCC5, RPS14, RPN2, PPP2R5B, ALDH7A1, PER1, SMYD5, CAD, RIPK2, PAICS, MELK, LRP4, MAP2K2, TESK1, SLC36A2, RPL39L, TMEM70, HDAC2, DHPS, SMC5, DESI1, SYT4, SLC25A38, KMT5B, IGF1, PSMA5, MRPL3, LCMT1, GPX4, DVL2, TARS1, TTLL6, HIPK4, PPIAL4C, PSMB1, MORF4L1, ADK, TSSK1B, P2RX7, YEATS2, CLN3, AXIN1, PDCL3, BRCA1, VRK2, ETFB, PDPN, BRSK2, CDKN1A, MSRA, PSMD6, RPS27L, UGGT2, PSMB2, CSHL1, DSTYK, GCLM, DLST, PAXIP1, MAPKAPK2, SLC22A4, GSTA3, SIRT5, SLC38A5, TTLL10, HES5, STK16, ATF5, OSBPL8, PSMB5, FKBP1B, G6PD, CD74, NCF1, ZNF451, ADHFE1, ACE, EIF4G1, SFXN4, NAA60, TAF7, GFRA1, EOGT, SOCS3, HAL, SHMT1, GNL3L, SRM, MAP2K7, KMT2D, GGT1, GALNT2, PCCA, STK38L, THNSL2, SLC13A3, PPIB, GLYATL2, RPL37A, VKORC1L1, ERBB3, CD40, SLC4A4, SLC5A8, PRKCB, HCK, PSEN1, PCYOX1, DYDC2, CSH1, SNW1, FARSA, GH2, AHCYL2, BCKDHB, NMRAL1, HRH3, WDR5, ATP6V1F, GSTT2B, TTLL2, IFNA5, EYA1, PSMD5, TMEM126B, PRKCZ, PIAS3, RUVBL1, KDM1A, CD24, SYT9, LRRK2, LTK, UBA52, RPE65, SLC6A7, PADI2, SLC7A3, ZDHHC14, SGK3, P3H3, MAT2B, RPS21, GGTLC3, GALNT3, COX10, RPS13, ANGPT4, SESTD1, PSMF1, SMTNL1, SETDB1, CTCF, UBE2K, UROS, SLC17A8, CLIP3, SLC8A3, ZDHHC23, C8orf44-SGK3, ETHE1, AZIN1, LGSN, PRMT8, VARS1, DTNBP1, RPS25, RPL24, MYLK2, RPL9, SOD2, ACADSB, FGF8, MTHFD2L, MTHFD2, CARM1, PSAT1, GHR, SLC8A2, ERN1, GALNT11, NCOA3, WDR24, DIO3, ULK3, RPS6KA5, PTPRC, CPQ, RTF1, ASRGL1, SOCS1, IFNB1, SAMSN1, PPEF2, ARHGEF2, GPR143, ATG16L1, GSK3A, SMYD2, METTL18, VTN, HMGCL, BAG4, AIP, GLRA3, RPS4X, NSD1, PDHX, ALDH18A1, KITLG, RPL18A, UHMK1, SLC9A5, CDK10, DOCK7, IL7, OGFOD1, BLK, FASN, SH3BP5, PDGFRB, ACLY, DPH5, ERBB2, IL22RA2, APOA2, ODC1, PSMD13, PTK2, SLC20A1, WARS2, TRIM28, P4HTM, NDUFB10, TEK, MGAT5, SRMS, MARS2, SLC1A1, TUSC3, SLC15A4, CAPN3, PPIE, MET, HAGH, DPY19L1, STXBP1, RPL22, MATK, FES, HRG, CAMKV, GRM1, ABI2, SLC16A10, PSME2, MAGT1, NAA35, TRIB3, KYAT1, CDY1, TLN1, RPL19, SLC4A8, KIT, DMAP1, TALDO1, RPL10A, GGT5, AKT3, TYMS, ING3, CSKMT, EFNA1, PECAM1, CS, FN3K, SARS2, ALDH1A1, SETD5, PSMB3, ITK, EIF2S1, STK4, PEPD, SMOX, HMGA2, SFXN2, SRI, NTRK3, CPNE6, DHFR, ZDHHC18, CSNK2B, BGN, PARD3, HSD17B10, SYT13, MMADHC, ING5, ACAD8, MECOM, S1PR2, SLC6A14, CLOCK, EPHA3, AVP, PPWD1, EEF1AKMT2, SEM1, PYCR3, HMBS, IL24, ART5, ATP6V0B, GLDC, HMG20A, CDO1, BRAF, RPL27A, UCP2, NMT1, GPX1, BBOX1, PIN1, BMP6, GLUD1, SHC1, TAT, ATP6V1D, ARAF, CPS1, LCK, FARSB, TRPM4, FBP1, LRRC8A, SMYD3, PDGFD, CIT, ACSM2B, NAA80, KAT2A, SLC9A9, MMUT, SYT10, KMT2E, ERRFI1, P4HA1, MCCC2, FOLR2, AIMP1, SPHK2, RPL30, GRM2, TFEB, PCK1, TRMT112, PDK3, ITGB3, KAT5, PDGFC, RAP2B, SAMTOR, ADRA2A, CHAC2, TSSK6, EHHADH, PSMD1, ADORA1, MASTL, PPIL4, ACTL6A, DIO2, PPCS, CAMK1, PDGFB, AGBL1, PTDSS2, ADORA2A, PPIC, CPT1B, PRODH, MCRS1, NDUFS4, MMACHC, TNF, NMT2, RPL36A, PXMP2, PLCL1, GLYATL1B, MORF4L2, HDC, TMLHE, CRAT, ATP1A2, SZT2, TST, RPS3A, SLC66A1, IGF1R, EPHA6, RRAGD, PC, ALDH5A1, SLC39A8, RPL12, ROR1, SLC9A6, RPS6KA4, TRIM16, MBD3, ZDHHC7, TTN, ART4, SOD1, MAP6D1, PRLR, GCN1, SUV39H2, MBIP, CLIC3, OSM, ENOPH1, ATXN7, RPL21, IFNA2, POR, SLC6A5, PYGO2, PLOD2, HDAC7, METTL22, VIPAS39, CSF1R, SLC15A1, SYT3, FH, VKORC1, DCLK2, PHF1, PIH1D1, CKMT1B, TNFRSF14, MEN1, NOX4, MTHFR, RAB3GAP1, ALG8, ALKAL2, INPP5K, RPS4Y1, GSS, OXR1, RPL11, SFRP1, RPS15A, SLC15A3, DPH2, IRF6, UCN, SLC9A1, NOXRED1, WEE1, DUOX1, BRCA2, SLC25A21, SLC9A8, TTLL8, IL13, IWS1, ASPH, PARP1, EPO, SPTBN4, ZDHHC11, CHEK1, SUMO1, CNKSR3, LRRC47, PSMD7, SET, SLC17A5, OSBPL10, ZDHHC15, BCKDK, PLK1, SECISBP2, PHF20L1, YARS1, LRRC8C, METTL2B, MT-ND2, OSBPL5, SPR, ART1, IFNL1, COX8A, IBTK, SLC22A5, RPL3, HIPK1, NTF4, ERBB4, AMDHD1, EIF2S2, KAT6A, NAA25, EPHB1, PLCG2, ING4, NGF, SLC25A47, PTEN, TAF5, GSTA2, MIPEP, ABI1, HTR2A, SETMAR, IL6R, SLC30A10, TGFB1, ATF3, AARS1, TXN2, CLIC5, STK39, IGF2, PRDM9, MPO, SLC6A18, PPIAL4F, SUV39H1, GCAT, CBLB, PANK2, CKMT2, LMBRD1, NAA10, PIAS1, APOA1, SLC5A5, PAK1, GH1, SOCS4, GSTZ1, CXCL8, CSNK1A1, TNFRSF11B, UROC1, GNMT, EIF2AK3, RETN, PCYOX1L, IL9, RPS10, ADGRB1, IL5, OPRD1, PAPSS2, GMPS, AVPR1B, RPTOR, HDAC4, DDAH1, ASNS, SLC6A17, CARS2, SYT2, IL23A, ACSS1, PARS2, TADA1, YEATS4, CSNK1D, SERINC2, KIAA1586, ITGB2, SLC4A1, MTOR, CBX4, ATP6V1H, GATM, PRKCG, QARS1, HHAT, SLC25A20, RPN1, IDO1, CARS1, RPS6KA2, TEC, METTL21A, IFIH1, CAMK1D, MAP3K5, IL3, CPA4, PPIL2, ATM, RIMKLB, GRHPR, BCAT2, GSTM1, SLC1A2, ASS1, ANGPT1, GAP43, PLA2G3, DCN, FER, LIPT1, BTK, GABBR1, DGKQ, PRMT3, CLTRN, FTCDNL1, FLT1, RPS6, CNOT7, ANXA6, PKDCC, ADSS2, WARS1, TNK1, NRG1, SLC5A6, RPL14, PRMT9, MLLT1, CTSB, SUPT7L, SLC6A13, MAPKAPK5, FRK, RPS8, BDNF, IFNA16, PSMD8, TPGS2, PPARGC1A, ERCC5, CALM3, DLD, TAF1, SCARB1, PSMA8, DYRK1A, SUCLG1, CASR, KDR, IL21, ADI1, GADD45A, NDUFAB1, ARL2BP, ITFG2, SLC12A6, PDGFA, STT3B, CAMK2A, GLYCTK, PTK6, CALCR, APP, SERINC4, GRAMD1B, SLC17A1, DR1, SLC8B1, NLK, ADH1C, GLYAT, BTC, UBA2, RELN, EPHA7, MT-ND1, KDM4C, HINT1, PIAS4, IDH1, SLC6A6, DARS1, PML, DHFR2, RPS6KA1, CD300LF, HDAC6, DARS2, ATXN7L3, ACCS, QPCT, TNK2, CSK, DCLK1, CSNK1G1, BRD8, CDK2, SAT1, HEMK1, MAPK7, NF2, MST1, ZDHHC8, SLC4A9, NSMCE2, PLOD3, ADO, TYRO3, LOXL4, ATG5, TESK2, FLCN, ZDHHC4, TGFBR2, PIN4, GFPT1, EPHA8, HIBCH, ABAT, ARID4B, HSF1, RPS7, ADH7, DOCK3, KLF15, HMGB1, NCK2, PM20D1, RPS12, RIMKLA, DYRK3, MAST2, BLMH, SHMT2, GGH, TIE1, SLC44A1, NARS2, PPP2R1A, HGD, DMD, ABCC1, HCLS1, SLC9A4, RHEB, PRKCQ, OGT, GIPC1, PRKAA1, CHMP6, PKN3, MRI1, GPLD1, RELA, MMAB, RARS2, TP53, NFYC, SENP6, PAOX, HIBADH, PHF20, CDY2A, GRIN3B, DUSP22, ASH1L, MAP2K1, BRPF1, GTF3C4, SLC7A11, CEBPG, PPIAL4G, SYT7, TTLL12, PPM1K, CSH2, SLC26A3, ATPSCKMT, DDIT3, PSMD14, MTHFD1L, MVP, PAPSS1, TTLL1, JAK2, SENP1, PSMA1, DIP2B, AIPL1, BCL11A, MLST8, PTGS2, IL6, SRR, RPL27, NAA15, GUCY2D, DCT, EGF, SLC24A1, HEMK2, GATA3, EEF1AKMT3, LDHA, SLC6A1, FKBP5, CDC42BPA, HDAC10, GATB, PEAK1, TPP2, NEK6, SRPK2, SLC7A5, SLC6A20, TERF2IP, GSDMA, CALM2, IFNA1, SV2A, IFNL4, FKBP7, SCARB2, FKBP11, RPL18, IL31RA, SERINC5, TNFRSF18, TSSK4, HARS1, FSCB, LRP2, TAF12, ADH4, DPEP1, GATC, ABCC4, SLC1A7, CDC7, PFAS, PYCR2, WNK3, TAF2, EPHB2, STK38, SIRT7, SLC12A5, SLC34A2, NNAT, TMEM102, POLE3, DEPDC5, FCHO2, ZDHHC24, LLGL2, APBB1, RAMP3, SETD1A, PKN2, GALNTL6, PTGES, CROT, NFYB, LCMT2, COX5A, GSDMB, ATP6V1G1, CDC42BPG, CREBBP, GFI1, CDK5R1, CTH, EEF1G, GGCX, GSR, RWDD3, PAK2, RAPGEF3, LMTK2, CARNMT1, PTPRJ, ACY1, STK32B, FBXL4, NF1, HMGCLL1, SUMO2, ENY2, SQOR, CFAP20, AIMP2, MAPK1, ZFYVE28, DRD1, ZDHHC9, SLC4A10, NDUFC2, GLRX5, INPP5F, NCAPG2, FLT4, CTNNB1, AKT1, OAT, RPS27, STK32A, MME, CTBP1, SLC7A13, SLC19A1, CADM4, PPIF, MAP1LC3A, CREBL2, IL6ST, MRGBP, HIPK2, BEND3, RNF212B, DPH1, SEMA4D, CSPG4, PRMT2, PRDM14, SERINC1, SLC17A6, IFNA17, SETD2, GADL1, SLC26A11, SULT2A1, SLC26A2, CD4, LYN, GSTA5, SLC7A1, PRMT5, AZU1, IL12RB2, DYDC1, PTDSS1, MAPK3, SLC38A11, SLC12A7, STK32C, IFNE, NAA30, TADA2A, MARK2, MAP2K6, RANBP2, ZGPAT, SLC25A13, EIF2S3, ARG2, PRDM16, LRRC8D, MAP3K13, RIPK1, ADAM17, CASTOR2, PSMC1, EGLN3, LATS2, EPGN, SETD1B, TAF9, PRDM5, OAZ2, DUOXA1, BANK1, NTSR1, DMPK, SLC7A14, SNTA1, BMX, CAVIN2, TADA3, RPL15, TNFRSF11A, POGLUT2, SLC6A12, PTPN1, PNMT, CRTC2, RPS5, ZDHHC22, CHUK, NADK2, PRKD1, ASPG, STOX1, CEP104, PLCL2, DPH7, HES1, RIF1, ZDHHC11B, SLC25A45, AASDHPPT, IL11, EIF2AK4, GCSH, ABCD4, GAD1, CAMKMT, NEDD9, GAS6, SLC25A18, VRK3, LACRT, PLA1A, GSTM2, ERCC6, GLO1, EPHA10, ATP6V1B2, ROCK2, RPSA, NSD3, IYD, CAV1, PPIAL4A, TMX3, JPH2, CKM, LILRB4, ACVR1B, LOXL2, SLC26A1, PDHB, NNMT, MED24, CRYM, MACROH2A1, APBA1, HAO1, UBE2J1, ACSM1, MAGEA2B, PPM1F, PYCR1, PET117, RS1, SLC3A1, ABL1, PSMD11, MERTK, PLA2G15, PPIA, IL4I1, MTO1, DAPL1, CLEC7A, ANXA13, WNK1, SFXN3, CTSK, SCLY, CAMK4, MAPK13, DMGDH, TARS3, MICOS13, RPS20, ATP6V1G2, EARS2, SLC7A9, BPHL, ACVR1, IL23R, MAP3K7, HYAL2, PPP2CA, PLA2G2F, CTF1, ZMIZ1, BRSK1, RPL41, IL1B, SEPHS1, SDHA, GOT1L1, ZDHHC3, MFGE8, PPP1R15A, NPY5R, STT3A, SEPHS2, SRC, GLRA1, TPH2, SLC25A26, SLC6A9, TG, PRMT6, FKBP2, AGBL3, HHATL, SLC34A3, TH, SMPD3, AARSD1, GRM5, SLC15A2, DDR1, SPOCK3, PNCK, EZHIP, SLC38A4, BRPF3, SLC25A2, GSTT1, ZDHHC12, PDGFRA, RPLP2, SLC1A5, MT-ATP6, ATP6V1C2, THAP4, POGLUT3, MLLT6, PADI6, RPS17, HFE, SH3BP5L, PSMD12, PPIG, SMARCB1, DERL3, ZNF304, PREPL, DAO, FTCD, SLC25A48, TAF6L, LILRA5, RPL13, NSD2, SUMO3, DOT1L, CAMK2D, CEP43, GGTLC2, EPC1, NARS1, IFNA8, ZNF335, RPL3L, RPL29, MTRR, SESN2, RPS18, HPDL, TRMT10C, NPRL3, MYOCD, KYNU, CASS4, GSK3B, SLC26A9, SENP5, SLC36A3, CSF3, ABHD16B, TTLL13, SLC27A1, QRSL1, MTAP, MST1R, MKNK1, ACTB, IL2, MDH1, MSL3, RLF, SH2B3, SPINK1, NHERF1, METTL21C, SLC6A8, WNT5A, FPGS, ATP6V0D1, NAA40, OSTC, KANSL3, TWIST1, VNN2, DPH6, AGXT, PARK7, AFMID, MECP2, NEK1, LIAS, PSMC3, BUD23, RRAGB, SLC17A7, B4GALNT2, MFSD12, PSMB10, SUMO4, IL4, SLC1A3, HNMT, SLC47A1, MSL1, SNCA, PSMC2, NAP1L2, SYT17, IVD, KANSL1, MTHFD1, BAZ1B, P3H4, PRKD2, TTBK1, HYDIN, PRDX1, IFNG, DGLUCY, ACSM4, AXL, CHCHD4, DHTKD1, PAH, RUVBL2, MUC1, DYRK4, EREG, GRIN1, JADE2, CXXC1, KMT2B, NEURL1, ESCO1, PHF19, PRKAA2, PPIL1, DKK1, TAF10, GSTM3, AOC3, WDR59, DNMT1, EPHA1, KCTD7, EGFLAM, SLC22A16, SMYD1, DLG3, ATF4, TPST1, TLK1, SETD3, BST1, EEF1AKMT4, SLCO1C1, GHRL, ECHS1, IL15, SLC38A8, PSMA6, LPCAT4, METTL6, EPC2, ACSM2A, UGGT1, STK11, SUPT6H, SPHK1, RPS6KB1, ATF2, GGT6, LOXL3, SLC7A6, MGST2, UBR2, USPL1, CTCFL, MPST, PDZK1, ASAP1, DUOXA2, ZZZ3, PRNP, SRCIN1, CDK1, MSL2

Column: 10528_2024_10733_MOESM2_ESM.csv--gene
Genes (291): LATS2, DBT, GSTT1, PAPSS2, ALDH4A1, ATCAY, MECOM, CPT1C, KAT6B, TET2, NCAPG2, DAPL1, TST, GGT5, EGR2, SLC16A10, AASS, CHAC2, QDPR, PTS, SDSL, SPOCK3, DDO, SLC4A4, SLC24A2, HMBS, RAB3D, IDH1, GPX1, FAH, GCAT, NOS1AP, PCCB, CNTN1, ATP7A, CLIP3, PREPL, NTRK1, WARS2, MBOAT1, CTH, ASRGL1, PCYOX1, LANCL1, CALM2, KIT, FKBP1B, RGS2, AKT3, ASMT, HMGCL, CKMT1A, SLC8A1, SLC6A6, ABCC5, BCL2, P4HTM, PBXIP1, PPCS, LMTK1, MAOA, SLC12A5, MMAB, ITGB1, PPIC, TMEM102, SLC38A11, BRD8, AHCYL1, TPST2, RPS6KA1, OAZ2, TNFRSF1A, SHC1, SOD2, GCLM, MCCC2, SLC16A2, DPY19L2, AMDHD1, ZDHHC3, POR, RPL29, NAA50, LRRC8D, SMYD2, DCLK1, SLC7A7, DDR2, HPGDS, GFPT2, ATP1A2, GPD1L, STC2, STX1A, SLC46A1, ATP6V1G2, CREBL2, METAP1D, TTLL7, MAP3K12, BMP7, HMGCLL1, RGS4, CD24, SLC19A2, GCH1, INS, ADI1, HDAC5, SLC38A1, LRRK2, HDAC9, NR1H4, UCN, ITGB2, SLC8A2, TERF2IP, PRKCA, OSBP, OGFOD1, PRKCD, PSMA5, SNCA, NAP1L2, MMAA, GHR, EFNA5, GDAP1L1, NLK, GATA3, GSTA3, PC, CPT2, MVP, MERTK, SLC1A1, GLRX2, AADAT, ATP6V1D, TESK1, ZBED1, GSTZ1, CAMK4, GSTO2, HGF, ENOSF1, LYN, SLC8A3, TXNRD1, PDGFD, TYMP, HIBADH, RIMKLA, GRAMD1B, EPHA3, SOX4, ASPH, GSTA4, VTN, IL23R, SDS, S100A8, GSTA5, CALM1, DUOX2, SLC1A2, CKMT2, ALK, LRP4, IL6, MBOAT4, PRLR, LRRC8E, SULT2A1, DMAP1, GSTA1, FGFR2, ABAT, SIRT4, SOD1, DMGDH, SYT4, SRI, AVPR1A, GLUD1, CAV1, NHERF1, TTLL12, SLC26A2, SYT1, SLC13A3, MAP3K5, XK, GJA1, DOCK3, CD81, MGST1, RPSA, PRKCE, TYMS, GLS2, SLC25A12, FBXW7, STXBP1, ASPHD2, TXN2, S100A9, GAS6, PTPRJ, THY1, ACVR1, RPS4Y2, DMPK, SLC47A1, STK39, LOXL3, PLCG2, SLC15A4, SRCIN1, ASPHD1, RPS4Y1, SLC1A3, LDHA, MAT2A, SCARB1, SESN3, EPHB4, CD44, INPP5F, MAT1A, SLC7A14, AXL, SLC17A5, RETN, GALNT2, PPM1A, ALDH1A1, SLC38A2, AOC3, PAPSS1, PRNP, PDK4, CHEK2, FGR, ZDHHC11, SPTBN4, HIBCH, MAST4, TCIRG1, SGK1, MCCC1, TFRC, SLC9A9, SH3BP5, RPS6KA5, GLRB, ACE2, GATA2, ISL1, DDC, CRIPTO, CEP41, DLG3, PER2, LOXL2, AUTS2, ASPG, BAK1, FYN, OPLAH, FBP1, ATP6V0E2, MBOAT2, CIT, ACE, SLC4A8, TYRO3, SMPD3, MAST1, NOX4, GSTA2, ATP6V1B2, MPST, DLAT, PSMB7, BHMT2, SYT11, MARK1, ADH1C, SERINC5

Column: 10528_2024_10733_MOESM5_ESM.pdf-0-Unnamed_0
Genes (6): SYT11, DDC, GCLM, AGMAT, PSMB7, TYRO3
